Source: Rummagene, which extracts columns of genes from supplementary tables. Genes are given as human symbols even where the study used another organism, and not in the table's order.

Genes (19): MAPK10, SCT, PIK3R2, DRD4, THRB, GRIN3B, S1PR4, PTK2, GIPR, LAMB1, THBS1, PIK3CA, ACTC1, HTR2A, VASP, LAMB4, ITGB4, HRAS, PTGIR
Column: v1.xml-Table_1-Gene_symbol

Paper: PMC4637980
